Paper: PMC3212919
Source: Rummagene, which extracts columns of genes from supplementary tables. Genes are given as human symbols even where the study used another organism, and not in the table's order.

Column: 1755-8794-4-63.nxml--gene
Caption: that contain genes associated with loosely defined AGS or TCGA SNPs (p-value < 0.001). 1**3**  Pathways that contain significant SNPs (p < 10-3) inferred from both AGS and TCGA samplesFHITGABRG3PRKG1DCCITGB8
Genes (6): ITGB8 LRRC31 SASS6 SLC35A3 SLC71A1 TERT

Column: 1755-8794-4-63.nxml--left_gene
Genes (7): CDKN2A LRRIQ4 MACC1 SASS6 SLC35A3 SLC6A18 SLC71A1

Column: 1755-8794-4-63.nxml--right_gene
Genes (5): CLPTM1L LRRC39 SASS6 SLC71A1 TRMT13

Column: 1755-8794-4-63.nxml--GENE; 1755-8794-4-63.nxml--GENE_1
Genes (5): DCC FHIT GABRG3 ITGB8 PRKG1
